Paper: PMC6542989
Source: Rummagene, which extracts columns of genes from supplementary tables. Genes are given as human symbols even where the study used another organism, and not in the table's order.

Column: fgene-10-00485.nxml--Unnamed_1; Table_4.xlsx-Sheet1-Gene
Caption: (31 cases). For the patients with positive results, 24 patients were diagnosed by WES (**Table 1**)  WES diagnostic testing characteristics of families with children with developmental delaysGenePCDH15MED13LIGHMBP2ZEB2DHCR7AIFM1TCF4MECP2BRWD3TRIOBPNFIXCOL6A1SMC3OCRLNDUFS1MLC1GPT2NEBPLP1PAHFOXP1POLR1ASMN1MMACHCDEPDC5IFIH1
Genes (26): NFIX FOXP1 DHCR7 TRIOBP SMN1 MED13L COL6A1 GPT2 AIFM1 MMACHC OCRL IFIH1 IGHMBP2 MECP2 DEPDC5 PAH TCF4 ZEB2 NDUFS1 PCDH15 MLC1 PLP1 NEB POLR1A BRWD3 SMC3
